Paper: PMC10322687
Gene lists read by software from the paper's tables and supplementary files (Rummagene). Names were converted to human gene symbols, whatever the organism studied; row order is not kept.

Column: jciinsight-8-169162-s008.pdf-2-Name
Caption: Supplemental data
Genes (7): CEP290, IFT81, IFT88, LCA5, PCM1, POC5, RP1
